Paper: PMC11737091
Gene lists read by software from the paper's tables and supplementary files (Rummagene). Names were converted to human gene symbols, whatever the organism studied; row order is not kept.

Column: 12894_2025_1694_MOESM1_ESM.xlsx-Sheet1-Gene_Symbol
Genes (99): ANLN, ARHGAP11A, ASPM, ATAD2, AURKA, BORA, BRIP1, BUB1, BUB1B, CALU, CCNA2, CDCA5, CDCA8, CDK1, CENPE, CENPH, CENPK, CENPL, CENPN, CEP78, CKAP2, CKAP2L, COQ2, DEPDC1, DLGAP5, DNAJC2, DPY19L1, DSN1, E2F7, ECT2, ERCC6L, ERGIC2, ESCO2, EXO1, FAM220A, FANCB, FANCI, FBXO5, GINS1, GMPS, GOLT1B, GPSM2, HMMR, HUS1, KIF11, KIF14, KIF18A, KIF20B, KIF23, KIF2C, KNSTRN, KPNA2, LMNB1, LRR1, MAD2L1, MEMO1, MKI67, MND1, MTERF1, NCAPG, NCAPG2, NDC80, NRBF2, NUP205, NUP37, ORC6, PARPBP, PBK, PBX3, PCNA, PHTF2, PLK4, POLQ, PRMT3, RACGAP1, RAD51, RAD51AP1, RALA, RAP2C, RHEB, RINT1, RRM2, SGO1, SGO2, SHCBP1, SKA3, SLC25A40, SMC4, STIL, STK17A, TBC1D31, TMEM263, TPX2, TTK, WDHD1, XPOT, XRCC2, ZNF92, ZWILCH
